Paper: PMC4795702
Gene lists read by software from the paper's tables and supplementary files (Rummagene). Names were converted to human gene symbols, whatever the organism studied; row order is not kept.

Column: pone.0150850.s007.xlsx-Sheet1-gene_symbol
Caption: can be found in Tables 1 and 2, respectively; full listings are included in **S1**  Significantly upregulated genes within IDUA-/- canine aorta.The full list of mRNA probes showing significant (p-value ≤ 0.05) and greater than 2-fold level of upregulation in IDUA-/- canine arteries, compared to controls. Note that some genes are represented more than once due to existence of multiple mRNA probes per gene.(XLSX)  Click here for additional data file
Genes (141): ADGRF5, AIF1, ALCAM, ALDH2, ANPEP, APOE, ARPC1B, ASAH1, ATP6V0B, ATP6V0C, ATP6V0E1, ATP6V1F, B2M, BCL2A1, BCO2, BLVRB, BPI, BRI3, C1QA, C1QB, C1QC, C1R, C1S, C5AR1, CAPG, CCL2, CCN5, CD163, CD63, CD86, CFI, CH25H, CLEC12A, CLEC4E, CLIC1, CLU, CNTN1, CPXM2, CSGALNACT1, CSTB, CTSA, CTSB, CTSC, CTSH, CTSK, CTSS, CUTA, CXCR4, CYBB, DHDH, DNASE2, DRAM2, ENO1, ENPP5, FAP, FBP2, FCGR1A, FGL1, FOLR2, FTH1, FTL, FUCA1, GABARAP, GGA2, GGH, GLDN, GLIPR1, GMFG, GNG2, GPNMB, GPX1, HEXB, HLA-DMA, HSPA8, HVCN1, IGFBP4, JAML, JPT1, LACTB2, LAMP2, LAP3, LAPTM5, LCP1, LGALS3, LGMN, LMO2, LY75, LYZ, MGP, MMP12, MSR1, MT1F, MT2A, NME1-NME2, NPC2, PDCD1LG2, PDPN, PGAM1, PKIG, PLA2G7, PLD3, PPA1, PPT1, PRDX1, PSAP, PSMB9, PTGDS, PTGS2, PTP4A3, PTPRC, RGS1, RGS10, RNASET2, RRAGD, S100A6, SCPEP1, SDCBP, SEC11C, SERPINA1, SLC15A4, SLC18A1, SMOC2, SMPDL3A, SNX10, SRGN, TGM2, TIMP1, TLR2, TLR4, TNFRSF14, TPD52, TREML1, TSPAN13, TSPAN8, TUBA1C, TYROBP, TYRP1, VASH2, VMP1, VSIG4, VTI1B
